Gene lists read by software from the paper's tables and supplementary files (Rummagene). Names were converted to human gene symbols, whatever the organism studied; row order is not kept.

Genes (17): ABL1, ANAPC2, ATF6B, CDC20, CDC34, CDK4, CDKN1A, ESPL1, JUN, MAD2L1, MCM2, PCNA, PKMYT1, POLE2, PTTG2, SFN, SMAD3
Column: oncotarget-06-18780-s003.xls-MYCLo-5-Table_S2_The_list_of_genes_dysregulated_by_siMYCLo-5_in_PC3
Caption: list of the dysregulated genes by MYC knockdown is available in Tables S1 (a), **S2**

Genes (57): ABL1, ARF3, BUB1, BUB1B, CCNA1, CCNA2, CCNB1, CCNB2, CCNE2, CDC14A, CDC14B, CDC20, CDC25B, CDC7, CDH1, CDK1, CDKN1A, CDKN1B, CDKN1C, CDKN2B, CREB3, CREB3L1, DBF4, DTX4, E2F2, ESPL1, FBXW7, GADD45A, GADD45B, GBA2, GSK3B, HDAC6, JUN, MAD2L1, MAPK8, MCM2, MCM3, MCM4, MCM6, MCM7, MYC, ORC1, PIK3CA, PLK1, PRIM1, PRKDC, PTTG1, PTTG2, RB1, RBBP8, RELA, RPA1, SKP2, SMAD2, SMAD3, TBC1D8, TGFB2
Column: oncotarget-06-18780-s005.xls-MYC_in_PC3-Table_S4_The_list_of_genes_dysregulated_by_siMYC_in_PC3
Caption: expression of cell cycle-related genes. By comparing the genes regulated by MYC (Figure 5d, **Table S4**)

Genes (32): ANAPC2, ATF6B, BUB1, CCNA2, CCNB2, CCND1, CCND2, CCND3, CCNE1, CDC20, CDC25C, CDC6, CDH1, CDK4, CDKN1A, CDKN1B, DTX4, ESPL1, GADD45A, GUSB, HDAC4, HDAC5, HDAC6, MAD2L1, MAD2L2, PCNA, PKMYT1, PTTG1, PTTG2, RELA, SMAD3, YWHAG
Column: oncotarget-06-18780-s002.xls-MYCLo-4-Table_S1_The_list_of_genes_dysregulated_by_siMYCLo-4_in_PC3
Caption: -5 or -6, respectively (more than 1.5 fold change, p-value < 0.05) (Figure 5a–5c, **Table S1**)

Genes (51): ANAPC1, ANAPC2, BRCA1, BUB1, BUB1B, CCNA2, CCNB1, CCNB2, CCND1, CCNE2, CDC20, CDC25A, CDC25B, CDC25C, CDC45, CDC6, CDC7, CDK1, CDK2, CDK4, CDKN2D, CFL1, CHEK1, DBF4, E2F1, ESPL1, GUSB, JUN, MAD2L1, MAD2L2, MCM2, MCM3, MCM4, MCM6, MCM7, ORC6, PCNA, PIK3R1, PKMYT1, POLA2, POLE, POLE2, PRIM1, PTTG1, PTTG2, RAD51, RBBP8, RBL1, SFN, SHH, SMAD3
Column: oncotarget-06-18780-s004.xls-MYCLo-6-Table_S3_The_list_of_genes_dysregulated_by_siMYCLo-6_in_PC3
Caption: or -6, respectively (more than 1.5 fold change, p-value < 0.05) (Figure 5a–5c, Table S1–**S3**)

Paper: PMC4662455
